Paper: PMC4787035
Source: Rummagene, which extracts columns of genes from supplementary tables. Genes are given as human symbols even where the study used another organism, and not in the table's order.

Column: 12885_2016_2235_MOESM4_ESM.xlsx-Supplementary_Table_1B-Table_S２_Results_of_the_network_analyses_using_protein_profiles_of_CAPZB-regulated_proteins_in_the_ESX_cells
Genes (25): NUPR1, CTNNB1, TP53, IRF9, SATB1, WWTR1, SMARCA2, YAP1, DEK, KLF1, TFAP4, MYC, SMARCB1, TWIST2, TBX21, SIN3A, STAT2, SMARCA4, KDM5B, BARX2, HDAC1, PTTG1, SMARCD3, TBXT, KHDRBS1

Column: 12885_2016_2235_MOESM3_ESM.xlsx-Supplementary_Table_1A-Table_S1_Results_of_the_network_analyses_using_protein_profiles_of_CAPZB-regulated_proteins_in_the_VAESBJ_cells
Genes (11): E2F6, PPRC1, SMARCA4, RELA, SUPT16H, CEBPD, ATF3, ATF2, BARX2, ATF4, SNAI1

Column: 12885_2016_2235_MOESM3_ESM.xlsx-Supplementary_Table_1A-Unnamed_3
Genes (6): ASNS, NAMPT, AP1G1, FLNA, PEBP1, SRSF1
